Source: Rummagene, which extracts columns of genes from supplementary tables. Genes are given as human symbols even where the study used another organism, and not in the table's order.

Genes (8): ACOX1, ELOVL5, ELOVL6, FADS1, FADS2, FAS, SCD, YWHAZ
Column: 40104_2020_502_MOESM1_ESM.docx-0-Supplementary_Table_1_Primer_pairs_sequences_for_quantitative_real-time_PCR
Caption: gene references (β-2-microglobulin, tyrosine 3-monooxygenase, β-actin). The primers used are presented in Supplementary Table **S1**  Additional file 1: Table S1. Primer pairs sequences for quantitative real-time PCR

Paper: PMC7534170
